Source: Rummagene, which extracts columns of genes from supplementary tables. Genes are given as human symbols even where the study used another organism, and not in the table's order.

Genes (6): SP1, SP2, SP3, SP4, SP5, SP6
Column: main.nxml-Table_3-Sample_Pool_ID

Genes (5): SP1, SP2, SP3, SP5, SP6
Column: mmc1.docx-1-Sample_Pool_Id

Paper: PMC11629337
